Paper: PMC6130229
Gene lists read by software from the paper's tables and supplementary files (Rummagene). Names were converted to human gene symbols, whatever the organism studied; row order is not kept.

Column: fcimb-08-00304.nxml--Gene
Caption: identity >95% proteins in NCBI as having potential interactions with NDV V protein (Table **2**)  The results of the positive clones mating with V protein BLAST to NCBICacyBP/SIPARHGD1GCSAK3LOC107049257FILIP1EMILIN1WWC3SGCBBTAF1ADSSCOL6A3cFz-1TET1HNRNPH2
Genes (11): AK3, ADSS2, FILIP1, SGCB, EMILIN1, BTAF1, CS, HNRNPH2, WWC3, TET1, COL6A3
